Paper: PMC9515907
Gene lists read by software from the paper's tables and supplementary files (Rummagene). Names were converted to human gene symbols, whatever the organism studied; row order is not kept.

Column: Table_2.docx-5-Unnamed_0
Caption: Click here for additional data file
Genes (5): CRP IL10 IL17A IL6 SPP1

Column: Table_1.xlsx-3B_danbai_heat-Gene_Symbol
Caption: protein profile detection, which identified 10 upregulated proteins and 27 downregulated proteins (Figures 2A,B; **Supplementary Table S1**)  Click here for additional data file
Genes (37): ADAMDEC1 ALPL APOC1 APOC2 ARF3 BNC2 C4BPA CLEC3B CLIC1 CR1 DPT EEF1A1 F13B F7 FABP1 FAM3C FLNA FN1 GOT1 H2AZ2 HBA2 HBB ICAM1 KIF15 LIMA1 LSAMP LTBP1 LTF NPTXR PF4 RP1 RTN4RL2 SELENBP1 SERPINA1 TMEM135 TYSND1 ZZEF1
